Source: Rummagene, which extracts columns of genes from supplementary tables. Genes are given as human symbols even where the study used another organism, and not in the table's order.

Genes (1043): ABCA13, ABCA5, ABHD16A, ACACA, ACAN, ACOT1, ADAMTS15, ADAMTS5, ADAMTS7, ADAMTS9, ADCY5, ADD2, ADGRV1, ADORA2B, ADSL, AFAP1L1, AGAP2, AGO4, AHCTF1, AHNAK, AJAP1, AKAP17A, AKAP6, AKAP9, AKNAD1, ALDH5A1, ALPG, ALPK2, ALX4, AMH, AMPD3, ANAPC5, ANK1, ANKRD11, ANKRD12, ANKRD23, ANKRD24, ANKZF1, ANO1, AOX1, AP2A2, AP5B1, APBB3, APC, APC2, APEH, APH1A, APLNR, APOA4, AQP6, ARHGAP17, ARHGAP19, ARHGAP32, ARHGAP9, ARHGEF10L, ARHGEF12, ARHGEF15, ARHGEF26, ARMC5, ARMCX4, ARSH, ASIC2, ASIC4, ASPH, ASXL2, ATL2, ATP10A, ATP11A, ATP2B2, ATP2C1, ATP8B1, ATRN, ATXN2L, AUTS2, AXDND1, AXIN1, B3GALT4, B3GNT6, BAG3, BAIAP3, BASP1, BCKDK, BCL2L11, BCL6B, BCL9, BCL9L, BCR, BFAR, BHLHE23, BLTP2, BMAL1, BMP1, BMP6, BPIFB1, BPTF, BRICD5, BRSK1, BSN, BTBD17, BTBD3, BTK, BTN2A1, C1GALT1, C1QTNF4, C2, C3orf38, C5orf22, C6orf132, C8B, CACNA1A, CACNA1E, CACNA1H, CAD, CAMKMT, CAMSAP2, CARNS1, CASZ1, CATSPERB, CAVIN2, CCDC171, CCDC40, CCDC47, CCDC83, CCDC88A, CCDC9, CCR6, CCS, CD200R1, CDAN1, CDC45, CDH11, CDH15, CDH22, CDH6, CDH8, CDK5RAP2, CDK7, CELSR1, CELSR2, CEMIP, CENPV, CEP152, CEP170B, CES4A, CFAP52, CHAF1A, CHD5, CHD6, CHD7, CHD9, CHGB, CHRM5, CHST2, CILP2, CIT, CKAP5, CLCA2, CLCN6, CLK2, CLNK, CLSTN2, CLUL1, CMTM1, CMTM2, CNGB1, CNN2, CNOT1, CNOT11, COL4A2, COL4A3, COL4A5, COL6A2, COL6A3, COL7A1, COMP, COQ9, CORO2A, COX6C, CPAP, CPLANE2, CPVL, CPXM2, CRAT, CREBL2, CREG2, CRMP1, CSDC2, CSMD2, CSNK1A1L, CTDP1, CTNNA2, CTNS, CTSF, CUL3, CYP11A1, CYP24A1, CYP2S1, CYP4F11, DAG1, DBX1, DCHS1, DCHS2, DCPS, DDIT4L, DDR1, DDX19B, DDX24, DDX3X, DDX46, DDX5, DECR2, DEFB125, DEMA1, DENND1C, DENND5A, DHX16, DIP2A, DIS3L, DLGAP2, DLX3, DLX4, DLX6, DMD, DMRTA1, DMRTA2, DNAAF2, DNAH1, DNAH10, DNAH2, DNAI2, DNAJB14, DNAJB9, DNLZ, DOCK8, DPEP2, DRD4, DTX3, DUOX1, DUS3L, DUSP16, E2F7, EDA, EDC4, EEF1D, EFCC1, EHMT2, EIF3J, EIF4E1B, EIF5A, ELFN2, ELP2, EMC10, EMILIN1, EMILIN2, EML1, EML6, EN1, ENPP6, ENTREP3, EP400, EPCAM, EPHA1, EPHA2, EPHA6, EPHA8, EPHX3, EPS8L1, ERLEC1, ESR1, ETHE1, ETV1, EVC2, EYS, F8, FAM110A, FAM117B, FAM135A, FAM13B, FAM167B, FAM169A, FAM222A, FAM228A, FANCD2, FANCF, FARP1, FAS, FAT2, FBL, FBLIM1, FBLN2, FBN1, FBN2, FBRS, FBXL17, FBXL8, FBXO11, FBXO24, FECH, FER1L6, FGD4, FGF3, FGG, FHAD1, FLCN, FMN1, FMN2, FMNL2, FNDC1, FNDC11, FNDC7, FNIP2, FNTA, FOSB, FOSL1, FOXD1, FOXF1, FOXF2, FOXG1, FOXO3, FOXP2, FOXRED2, FUT1, FUT9, FZD6, FZR1, GAREM2, GAS2L1, GATA3, GBX2, GCNT3, GFRA3, GFRAL, GGA1, GGA2, GJA4, GLB1L2, GLB1L3, GLIS3, GMDS, GNA11, GNAL, GNAS, GNL2, GNS, GOLGA4, GOLGA6L2, GOLGA8S, GOLGB1, GOT1L1, GPANK1, GPC2, GPC3, GPI, GPR137B, GPR17, GPRASP1, GPRC5A, GPT, GRAMD1A, GRB10, GRB2, GRIK1, GRIK5, GRIN2B, GRIN3B, GRK3, GSG1L, GSX1, GTF2IRD2, H1-5, H1-8, HCN1, HCN4, HDAC7, HDAC9, HECTD4, HEG1, HIVEP2, HJURP, HLA-DPB1, HLX, HMGCLL1, HMX2, HNRNPA2B1, HNRNPUL1, HOMEZ, HOXC13, HOXD1, HOXD10, HSD11B2, HSD17B6, HSPG2, IDH3G, IER2, IER5L, IFFO1, IGFBP1, IGFL4, IGLL5, IGSF6, IKBKB, IKZF1, IL16, IL17B, IL1B, IL36R, ILF3, IMPG1, INMT, INPP4A, INPP5D, INPP5J, INSR, INTS1, INTS10, INTS11, IQSEC3, IRF2BPL, IRF5, IRGQ, IRX3, IRX4, ISM1, ITGAD, ITGB4, ITLN2, IVL, JAK3, JAKMIP3, JMJD1C, JRK, KAT2A, KAZN, KCNB2, KCNMA1, KCTD19, KCTD8, KDM2B, KDM3B, KDM4A, KDM6B, KEL, KHDC3L, KIAA0586, KIAA1614, KIF14, KIF26B, KIFC2, KLF4, KLHL25, KLHL31, KLHL7, KLK12, KMT2A, KMT2E, KNL1, KRI1, KRT31, KRT5, KRT77, KRT80, KRTAP5-5, KRTAP5-9, LAIR1, LAMA1, LAMB2, LARS1, LCAT, LCE5A, LEMD2, LEPR, LLGL2, LMBR1, LMF2, LMO1, LMTK2, LMTK3, LNX2, LOXHD1, LPA, LPCAT4, LRBA, LRIT1, LRP12, LRP1B, LRP2, LRP4, LRRC25, LRRC3B, LRRC41, LRRC69, LRRN4CL, LYRM4, MACF1, MAFB, MAGEB16, MAGI1, MAML1, MAN1B1, MAN2A2, MAP1B, MAP3K4, MAP3K5, MAP4K4, MAP7D1, MAPK8IP1, MAPK8IP2, MAPKBP1, MARF1, MAVS, MCAT, MCF2, MCTP1, MDC1, MDGA2, MDN1, MED12L, MED15, MEP1B, MEPE, MESP2, METTL21C, METTL26, MEX3A, MFGE8, MFSD6, MFSD6L, MICAL2, MIER2, MIOX, MKI67, MLIP, MLLT10, MMP14, MNDA, MOV10, MPST, MRC2, MRGBP, MROH2A, MRTFA, MSH4, MSH6, MSI1, MTA2, MTCL1, MTCL2, MTR, MUC16, MUC17, MUC22, MUC5B, MUC6, MUCL3, MXRA8, MYBPC3, MYCN, MYH14, MYO18B, MYOC, MYPN, MYT1, MYT1L, NAALADL1, NAGLU, NALF2, NANOS2, NAPG, NAV1, NAV2, NBEAL1, NBEAL2, NCAM2, NDRG4, NDUFA10, NDUFS3, NEBL, NEFH, NEFM, NEIL3, NEK9, NES, NEU4, NEUROG2, NFXL1, NHSL1, NHSL3, NID1, NIPA1, NKX2-3, NKX2-4, NKX2-5, NLGN2, NLRC5, NLRP4, NLRP6, NME8, NOL4L, NOMO2, NOP53, NPAP1, NPAS1, NPC1L1, NPNT, NPR1, NR4A1, NRM, NRP2, NRXN2, NT5C1A, NT5C3A, NTRK2, NTSR2, NUMA1, NUMBL, NUP210L, NUP214, NUP50, NYAP2, NYNRIN, ODF2, OGA, ONECUT2, OR10AG1, OR1L4, OR2B3, OR4A5, OR4K1, OR4Q3, OR5B17, OTOA, OTOG, P4HB, PABPC3, PANK4, PAOX, PAQR7, PAQR9, PARP3, PATZ1, PAX2, PAXBP1, PBX2, PCDH1, PCDH10, PCDH18, PCDHA13, PCDHA3, PCDHA8, PCDHB13, PCDHB16, PCDHGC3, PCED1B, PCNX1, PCNX3, PCSK5, PDE12, PDE3A, PDE3B, PDE4D, PDE6A, PDE6C, PDLIM4, PDS5B, PEG10, PGR, PHAF1, PHF2, PHF21A, PHF3, PHLPP2, PHOX2B, PI4KB, PIGQ, PIGR, PIP5K1C, PITPNM2, PKD1L1, PKD1L2, PKHD1, PKP2, PLA2R1, PLCB2, PLCH1, PLD2, PLEC, PLEKHG3, PLEKHJ1, PLEKHN1, PLSCR4, PLXNB1, PNLDC1, PNPO, POLD1, POLR1A, POLR1G, POLR3B, POMGNT1, POT1, POU3F2, PPAN, PPARA, PPFIA1, PPM1D, PPP1R21, PPP1R26, PPP1R3C, PPP1R3E, PPP2R2C, PRDM14, PRDM6, PRDM8, PRG4, PRKAA1, PRKG2, PRLR, PRPF40B, PRPF8, PRPH2, PRSS3, PRSS33, PRUNE2, PRX, PRXL2B, PSEN2, PSMA2, PSMD11, PSPH, PTH, PTPN4, PTPRK, PTPRQ, PURA, PWWP2A, PXDN, PYGM, QKI, QRICH1, QRICH2, RAB3A, RABGEF1, RAC1, RAD50, RAI14, RALGPS2, RALY, RASD1, RASGRP2, RASIP1, RASL12, RB1, RB1CC1, RBCK1, RBFOX1, RBL1, RBL2, RBM15B, RBPJ, RBSN, RC3H1, RCC2, RCOR2, RELA, RFX2, RFX5, RGL2, RGS12, RGS3, RHOD, RIN2, RIOX2, RIPK4, RLIM, RMP64, RNF103, RNF123, RNF144B, RNF185, RNF216, RNF217, RNF31, RNH1, RP1L1, RPE, RRAS, RRP12, RRP8, RSBN1L, RTL1, RTN4, RUBCNL, RYR1, RYR2, SACK1C, SACS, SALL3, SAMD15, SAMD9, SARDH, SART1, SBNO2, SBSN, SCAF8, SCN1A, SCN7A, SCNN1B, SCUBE1, SCYL2, SDF2L1, SEC11C, SEC23IP, SEC63, SENP1, SERGEF, SERINC4, SERPINA7, SETD2, SEZ6, SF3B3, SFMBT1, SFRP1, SH3BGRL, SHANK1, SIGLEC1, SIN3B, SIRT6, SLAIN2, SLC12A1, SLC12A5, SLC1A6, SLC22A2, SLC23A1, SLC24A1, SLC24A3, SLC25A22, SLC25A41, SLC26A2, SLC27A1, SLC2A1, SLC30A1, SLC35E1, SLC36A1, SLC37A4, SLC39A6, SLC41A1, SLC41A3, SLC5A6, SLC9B2, SMAD4, SMAD7, SMG1, SNRNP70, SNX19, SOD3, SON, SORBS2, SOWAHA, SOX21, SP8, SPAG4, SPAST, SPATA31E1, SPEG, SPOUT1, SPPL2B, SPTBN5, SRBD1, SRCAP, SRCIN1, SRL, SRPK3, SSPN, ST8SIA6, STAT6, STK10, STRIP2, STRN, STXBP6, SUGP2, SURF2, SYCE1L, SYCP2L, SYNE1, SYNE2, SYNGAP1, SYPL2, SYT17, SYT3, SYTL2, SYVN1, TACC2, TAF3, TAF5, TAGAP, TALDO1, TANGO2, TBC1D1, TBC1D17, TBC1D9, TBX15, TCF20, TCF24, TCHP, TDG, TDP1, TEKT5, TENM3, TESK1, TET3, TEX26, TEX55, TFPT, TGFBR1, TGFBR3, THAP7, THBD, THRA, THSD7A, TIAM1, TICAM1, TICRR, TIMM21, TJAP1, TLE2, TMEM121, TMEM129, TMEM131, TMEM131L, TMEM209, TMEM63C, TMPPE, TMPRSS11D, TNFRSF14, TNKS, TNRC18, TNRC6B, TNRC6C, TOR3A, TOX3, TP53, TP53BP2, TPD52L1, TPH2, TPO, TPSD1, TRADD, TRAPPC4, TRIM36, TRMT2A, TRPT1, TRPV6, TSPYL2, TTC19, TTN, TUBA1A, TULP1, TULP2, TVP23B, TYW2, UBE2A, UBE2R2, UBE3B, UBQLN2, UMODL1, UNC13A, UNC13B, UNC5A, UPF2, USH2A, USP12, USP18, USP33, USP6, UTRN, VAMP7, VARS2, VAX1, VCAM1, VCAN, VPS37B, VWA8, WASF1, WASHC4, WDFY4, WDHD1, WDR33, WDR86, WDR87, WDR93, WFS1, WIPF3, WIZ, WNK1, WNT9B, WT1, WWC2, WWP1, XKR6, XPNPEP2, XRCC3, XRCC6, XXYLT1, YOD1, ZAN, ZBTB11, ZBTB5, ZBTB8A, ZC3HAV1L, ZDHHC13, ZEB1, ZER1, ZFHX3, ZFHX4, ZFP14, ZFP36L1, ZFYVE19, ZIC3, ZNF106, ZNF141, ZNF16, ZNF197, ZNF235, ZNF318, ZNF34, ZNF398, ZNF407, ZNF426, ZNF473, ZNF512B, ZNF547, ZNF559, ZNF569, ZNF618, ZNF638, ZNF667, ZNF721, ZNF736, ZNF737, ZNF776, ZNF831, ZNF835, ZNF880, ZYG11A
Column: BLOODA_ADV-2022-008447-mmc1.xlsx-Table_S3-Unnamed_1
Caption: Supplemental Tables

Genes (499): A1CF, ABCA13, ABHD12B, ABHD8, ACP4, ADAD2, ADAM29, ADAM32, ADAMTS18, ADGRA3, AEBP1, AGAP2, AHCTF1, AHCYL2, AIM2, AK7, ALG11, ALG13, ALOX15, ALPP, ALX1, AMOTL1, AMPD2, ANKEF1, ANKHD1, ANKMY1, ANO5, ANO7, ANO8, AOC3, ARHGAP19, ARHGAP26, ARHGEF5, ARID1B, ARID3B, ARIH1, ARRB2, ASAP1, ASCL4, ASPM, ASXL3, ATG9A, ATP10A, ATP12A, ATRN, ATXN2L, AUTS2, BAZ2A, BCL11B, BCL2L11, BCL2L2, BDP1, BIRC6, BMERB1, BMP1, BMP6, BRD1, BRSK2, BTBD17, BTK, C1QB, C1orf56, C2orf78, CABP1, CACNG8, CARD19, CCDC7, CD8B, CDH22, CDHR5, CDIP1, CDK5R1, CDK5R2, CEL, CELA1, CELF4, CELSR1, CEMIP2, CENPU, CENPV, CEP192, CEP78, CFAP251, CFAP54, CHD3, CHORDC1, CHST13, CLASP2, CNTN5, CNTRL, COBL, COL12A1, COL4A1, COL4A2, COL4A3, COL4A5, COL6A1, COL7A1, COMP, CORO2B, CORO6, COX15, CRACDL, CREBZF, CSMD1, CSPG4, CSRNP3, CTNNA3, CTNND2, CTSA, CUL4B, CYP2A6, CYSLTR2, DAPP1, DDX19A, DDX21, DDX31, DENND1A, DGKI, DHRS4L2, DHX9, DIAPH1, DIS3L2, DISP2, DLC1, DLGAP3, DLL3, DLX6, DMD, DNAH10, DNAJB6, DNMT3A, DOCK10, DOCK3, DOK3, DOLK, DOLPP1, DROSHA, DSCAML1, DSEL, DST, E2F3, ECI1, EDC4, EIF2AK4, EIF3J, ELAVL4, ELFN2, EPHA5, EPHX3, EPM2AIP1, EVC, EVX2, EXOSC4, FAM120A, FAM184B, FAM90A1, FAM9A, FANCA, FBLN1, FBLN2, FBN1, FBXL8, FBXO11, FBXO2, FBXO24, FBXW10B, FMN2, FMNL1, FOXI1, FOXN4, FRAS1, FRMPD3, FSIP2, GABRB2, GALNT5, GBX2, GDPD5, GFOD1, GGT1, GLRB, GNPTAB, GOLGA8S, GPC3, GPD1L, GPR39, GPT, GRIK3, GSE1, GSG1L, GSX1, GSX2, HCAR2, HFE, HIC1, HIP1R, HLX, HMX3, HNRNPD, HNRNPH1, HNRNPL, HOXA4, HOXC13, HRAS, HSPA1L, HSPG2, HUS1B, HYDIN, IFT20, IKZF3, IL37, IL9R, INAVA, INF2, IQGAP3, IRAK1BP1, IRF2BPL, IRX4, ISM2, ITGB4, KAT6B, KCNH3, KCNMA1, KCNN1, KDM3B, KEL, KIAA0513, KLF3, KMT2C, KMT2D, KRT2, KRT8, KRTAP10-5, KRTAP6-3, LAMC3, LANCL2, LDB1, LGSN, LILRB4, LIMD1, LIMK1, LMAN1L, LMTK2, LMTK3, LNX1, LNX2, LRP2, LYRM4, MACF1, MAGEL2, MAN1B1, MAOB, MAPK7, MAST3, MATN2, MCF2L, MCTP1, MEPCE, MET, METTL13, MEX3B, MFGE8, MGAM, MINAR1, MOSPD1, MSR1, MTHFD1L, MTMR14, MUC5B, MUC6, MUC7, MVB12B, MYCBPAP, MYEOV, MYH14, MYH7B, MYH9, MYO15A, MYO16, MYO18B, MYO1F, MYO5B, NANOS1, NAP1L1, NCAPH, NCOA1, NCOR2, NEK5, NES, NFKBIZ, NHLRC3, NID2, NKAIN1, NKX2-3, NKX2-5, NOTCH1, NPR3, NR4A3, NRXN2, NSD1, NT5DC2, NUF2, NXF1, OBSCN, OR11H6, OR2L2, OR2L8, OR5AR1, OR5J2, OR8A1, ORAI2, OSTF1, OTOF, P3H2, PABPC1, PABPC3, PABPC4L, PARP12, PATJ, PCDH7, PCDHA8, PCDHB2, PCGF6, PDE1A, PDE3A, PDIA3, PGLS, PHIP, PHLDB2, PHOX2B, PIMREG, PITX3, PKD1L1, PLA2R1, PLCH1, PLCH2, PM20D1, POMC, POU3F1, POU3F3, PPIP5K1, PPM1E, PPP1R21, PRDM8, PRKAG2, PRKCA, PRLH, PRMT2, PROX1, PRPF40A, PRPF8, PRUNE2, PSMD11, PSMD6, PSPH, PSTK, PTCD2, PTPN11, PTPRG, PURA, RAB15, RAB3IP, RALGAPA2, RALY, RAPGEF1, RASGEF1C, RASIP1, RAVER1, RBCK1, RBM15, RCC1L, RFTN1, RFX5, RIF1, RLIM, RNF166, RPAP1, RPL22L1, RPRD2, RPS6KA4, RRP1, RTN4RL2, RYR1, RYR2, S100A7, S1PR3, SACK1C, SACM1L, SAMHD1, SARS2, SCARF1, SCN7A, SCN9A, SCNN1A, SCO2, SEMA5A, SF3B1, SF3B3, SGCA, SH3TC1, SHCBP1L, SHROOM1, SLC12A5, SLC12A7, SLC19A1, SLC26A11, SLC35A4, SLC35B2, SLC38A11, SLC39A6, SLC6A17, SLCO3A1, SLFN12L, SMARCA2, SMG1, SNED1, SOAT2, SORBS1, SOS1, SOWAHC, SPATA4, SPG11, SRRM2, SSBP1, STAT5A, STUM, SUGP2, SV2C, SYF2, TBC1D14, TBCD, TBX15, TDRD6, TDRKH, TECPR1, TENM2, TENM3, TEX14, THBS1, TIAM1, TIMELESS, TLN1, TMEM131, TMEM161B, TMEM187, TMEM203, TMEM229A, TNRC18, TOGARAM1, TOGARAM2, TOM1L2, TP53, TPD52L1, TPO, TRAPPC14, TRIM37, TRPM3, TRPV4, TSPAN5, TTC21A, TUBGCP2, TXLNB, UBE2O, UBN2, UNC79, UNC80, UNC93B1, USH2A, USP6, VPS13C, VWA3A, WDR1, WNT3A, WNT8B, WNT9A, XPOT, XRCC3, XRCC5, YIPF6, YJEFN3, ZBTB4, ZBTB9, ZC3H12B, ZC3H4, ZFHX3, ZMAT4, ZMYM5, ZMYND15, ZNF106, ZNF135, ZNF148, ZNF227, ZNF547, ZNF560, ZNF627, ZNF704, ZNF777, ZNFX1, ZXDB
Column: BLOODA_ADV-2022-008447-mmc1.xlsx-Table_S4-Unnamed_1
Caption: Supplemental Tables

Paper: PMC10202739
